Paper: PMC7220882
Gene lists read by software from the paper's tables and supplementary files (Rummagene). Names were converted to human gene symbols, whatever the organism studied; row order is not kept.

Column: 41388_2020_Article_1273.nxml--Unnamed_0
Caption: NANOGSOX2OCT4UBCSDHAYWHAZ
Genes (6): NANOG, POU5F1, UBC, YWHAZ, SDHA, SOX2
